Gene lists read by software from the paper's tables and supplementary files (Rummagene). Names were converted to human gene symbols, whatever the organism studied; row order is not kept.

Genes (13): CCL2, CCL3, CCL5, CXCL1, CXCL12, CXCL13, CXCL2, CXCL9, IL13, IL1RN, IL2, IL6, TIMP1
Column: 12974_2016_Article_700.nxml--Unnamed_0
Caption: To characterize the association between inflammatory state and **1**  Multivariate linear regression analysis of serum and hippocampal cytokines associated with in vivo hippocampal 11C-PBR-28 uptake assessed by PETbSerumCXCL1CXCL2CCL3CCL5IL-1βIL-13CXCL12CXCL13CorrelatesIL-2HippocampusG-CSFIL-1raIL-6sICAM-1CCL2CXCL9TIMP-1

Paper: PMC5006247
